Source: Rummagene, which extracts columns of genes from supplementary tables. Genes are given as human symbols even where the study used another organism, and not in the table's order.

Genes (28): CPLANE1 ZNF860 HSPA5 HMGCR TMX2 CD81 SLC4A7 LDLR SEC11A DST FBXO2 STT3A PON2 SCARB1 SPCS3 ERLEC1 STT3B SDF2L1 HM13 PREB SPCS2 TMEM43 CANX NGLY1 GTF3C3 SEL1L OS9 CLGN
Column: spectrum.02562-22.nxml-TABLE_1-Factors

Paper: PMC10846047
